Gene lists read by software from the paper's tables and supplementary files (Rummagene). Names were converted to human gene symbols, whatever the organism studied; row order is not kept.

Genes (473): NAMPT VEGFA ADRB1 CASP1 HDAC4 NMT1 JUN NR1H4 PIK3CB GC TACR1 ESRRG CA4 SMO RORB BRD4 GRM1 PPP2CA CDK2 THRB DRD4 SIRT2 LRRK2 ADRA1D MAP2K1 SHBG OPRD1 HTR1A HTR3A CYP17A1 DHCR7 TGM2 CTSG PRKCD PTPRG ADRA2A CTSL MAOA CASR ALB RARB CA2 ADRA2C ADORA2A SLC6A3 AHR VCP HMGCR EP300 PRKD1 NR1H3 HDAC8 CDK6 PPARG OXTR NLRP3 AVPR1A KCNN4 SSTR4 HTR4 GABRA4 EZR GPR55 C5AR1 PDGFRA OPRM1 IL1B F2 ACVR1B CHRM2 HDAC6 ACHE KDM5C EGFR GBA1 BCL2 GPBAR1 PDE5A SSTR2 TPO GLRA1 ADH1C F3 PIK3CD BCR ACP1 GLO1 PAM GSK3B CTSH CSNK2A2 NOS1 MMP3 TOP1 TGFBR1 DRD5 CYP3A4 CHRM1 NUDT1 AKT1 CAPN1 RPS6KA1 ADRB2 AKR1B1 NTSR1 CCR1 ALDH1A1 SLC13A5 PDE2A IDE MTNR1B ADRA2B PDE4A PREP SNCA MAPK1 CA1 PLA2G2A MAPK3 PTPRC SHH KIT SCN3A ADORA2B SLC22A6 VDR SLC6A2 SLC6A4 ITGAL RPS6KB1 CNR2 ERN1 GCGR GLUL CYP11B1 HDAC1 KDM4C HTR1B PTAFR AURKA RAF1 P2RX7 BCHE AKR1C1 HTT ADH1B GRIA2 FGFR2 HRH3 TTR FGFR1 OPRK1 SCN4A BACE2 SLC1A3 PLG SELE UGT2B7 TGFBR2 ADORA1 DRD1 EPHX1 CYP1A2 KDM6B ADRA1B PRKCG FLT4 EDNRA SREBF2 HTR2C MDM2 CDK1 ALPL MMP8 TNFRSF1A GRM5 CD38 CSNK1D PTPRF TRPV4 GABRA3 NR1I3 REN HCRTR2 G6PD MC4R AVPR2 MMP1 GRK2 GSTP1 CYP19A1 TDO2 PIK3CG HCRTR1 MTOR CHRM5 PHF8 ABL1 MET SCN2A TRPV3 RGS4 PRKCE FEN1 DHFR EPHX2 ACVRL1 NQO1 PLA2G7 IL6ST HSP90AA1 EIF4A1 MMP7 LDHA SLC5A7 KMO CCR5 NOS3 CTSA RORA CDK5 MAP3K14 CACNA2D1 MEN1 FLT1 TRPA1 ESR2 KDM4A RPS6KA2 BMPR1A ABCB1 HRH2 CTSD IMPDH2 DYRK1A PRKCZ ERBB4 ECE1 CDC25A SLC7A5 BMP4 CFTR HDAC2 BCL2L1 ADAM17 MAPK10 RBP4 CYP27A1 ECE2 RET PRKDC NR1H2 PDE8B BACE1 FYN ABCC1 LNPEP PRKCH MAPK8 CYP2D6 MBD2 COMT TLR9 PIK3CA NR3C1 CHEK2 HTR6 PRKCB ABAT CXCL8 ALK RASGRP1 MAPT APP CYP2C9 MKNK1 FKBP5 NTRK1 LIMK1 MMP2 ESR1 ACE2 JAK1 CXCR3 TUBB3 CTSB ERBB2 CRHR1 CSF1R CETP NQO2 GRM2 OPRL1 GCK APEX1 HRH1 HTR7 CYP2A6 SCN5A TUBB1 DNMT3A FABP3 MPO ALOX5 PLA2G4A TACR3 SLC16A1 CYP1B1 PDE10A JAK2 NPY1R RAPGEF4 NAT1 TRPM8 EGLN3 KIF11 PIK3R1 DRD2 CHRM3 STAT3 GABRA5 AURKB CHRNA7 BRAF KCNN3 CYP1A1 CDC25C GRM4 PTPN2 VCAM1 DPP4 SCARB1 MCHR1 KCNK2 TERT PDE4B GABBR1 PDE3B HMOX1 ABCC9 TRPC3 CYP24A1 ADRB3 SCN9A FOLH1 SCN8A MME PPARD LTA4H TACR2 UTS2R IGF1R RXRA SRC HSD17B2 ACE GALR3 AOC3 PAK1 DRD3 PDE4D SERPINA6 FKBP1A CDK4 KCNA5 PDE11A PDE9A AR PARP1 KDR TRPV1 RPS6KA3 NR3C2 MAPK14 GABRA2 ADRA1A TYR PTGER3 SLC18A3 HTR1D HTR2B MTNR1A STS ALDH5A1 EDNRB ATP12A SCN10A BAZ2B SCD PPM1B CYP11B2 FDFT1 MAOB CACNA1B TRHR DAO PTPN11 CTSF ADH4 PGR ELANE PDGFRB EPAS1 KCNH2 PER2 HSPA1A AKR1C3 CNR1 DNM1 KCNMA1 THRA TNF CASP3 HSD11B2 PTGS2 CREBBP PRKCA PTPN22 FCGR1A PTK2B GNRHR SRD5A1 PTGS1 BRPF1 HSD17B3 CES1 MIF SLC10A2 GABRA1 PLAA PDE3A HIF1A BRD2 CCKBR FABP2 MAPK11 IL6 PPARA TSPO KDM5B PLAUR IDO1 NR1I2 PDE1A PTPN1 ICAM1 GSR SIRT1 HTR2A PPIA ADA MMP9 SIGMAR1 CSNK1E FAAH NR1D1 ADH1A KCNN2 HSD11B1 GRIA1 NOS2 CYP2C19 DHODH DNMT1 ALDH2 GAPDH ALDH3A1 KCNK9 NR4A1 NPY5R GLI2 PABPC1 KAT2B
Column: Table1.xlsx-Table_S3-Unnamed_1; Table1.xlsx-Table_S4-Unnamed_1

Paper: PMC11107428
